Paper: PMC10788922
Gene lists read by software from the paper's tables and supplementary files (Rummagene). Names were converted to human gene symbols, whatever the organism studied; row order is not kept.

Column: CPD-29-2655.nxml-Table_1-Gene_Symbol
Genes (34): AHR, F10, IL4, BAX, PTPN1, ICAM1, BCL2, NOS2, CASP3, CDK2, SIRT1, AKR1B1, SCN5A, ATP5F1B, ACHE, JUN, CYP1B1, TNF, IKBKB, CDK1, CYP3A4, HMOX1, GSK3B, AR, SLC6A4, RELA, STAT1, MMP1, DPP4, AKT1, AHSA1, PRKACA, XDH, OLR1

Column: CPD-29-2655.nxml-Table_1-Gene_Symbol_1
Genes (34): TP53, MAPK1, SLPI, HMGCR, POR, GSTM1, EGFR, IL6, CAT, STAT3, MMP3, VEGFA, SOAT1, HIF1A, APOB, INSR, FASN, CASP8, PRDX3, GOT1, TOP1, NFKBIA, IL10, PLAU, HERC5, LDLR, ABCC1, SREBF1, ADIPOQ, MAPK3, CDK4, BCL2L1, RAF1, CES1

Column: CPD-29-2655.nxml-Table_1-Gene_Symbol_2
Genes (34): CXCL11, CRP, HSPA5, TOP2A, SPP1, NFE2L2, PLAT, CXCL10, F3, CAV1, THBD, IGFBP3, CXCL2, IRF1, TGFB1, NPEPPS, MPO, IL1B, CHUK, ABCG2, GJA1, IL1A, CD40LG, CXCL8, CCL2, PARP1, NOS3, ERBB2, ACACA, IL2, ERBB3, IFNG, CTSD, SERPINE1
